Paper: PMC9391397 (part 1 of 10)
Gene lists read by software from the paper's tables and supplementary files (Rummagene). Names were converted to human gene symbols, whatever the organism studied; row order is not kept.

Column: 41536_2022_237_MOESM12_ESM.xlsx-Proliferation_G1S-S-gene
Caption: top marker genes for each cluster (Fig. 2a, b, Supplementary Fig. 2b–d, Supplementary Data **5**)  Supplementary data 5
Genes (708): CIP2A, SERBP1, RFC2, TMPO, LSM6, HMGN2, U2SURP, CENPW, NETO2, THEM6, SINHCAF, RFC3, MTHFD2, HERC2, EIF4G1, MKI67, RABL6, EVL, BZW2, PKM, FAM107B, MYBL2, TRIM28, PPP1R1A, NASP, BOD1, IFITM2, ADAMTS1, CASP8AP2, PLPPR3, FANCI, CDH2, RPA2, HSPD1, SKA2, MSH6, DSP, PTMA, ZNF724, IKBIP, IGFBP5, CYCS, ITGB3BP, CENPM, PELI1, NUP107, ARL6IP6, NOTCH3, KIF20B, TOP2A, PIGX, MYH10, NUP58, HPRT1, PAX2, WDR76, PNN, YBX1, IGFBP2, POGLUT3, ZNF43, CDT1, NHP2, RFLNB, SOX4, CBFB, ZMYND19, COL4A1, BASP1, UCP2, ZNF714, NUCLEOLIN, FH, RUVBL1, NUDT15, SVIP, RGS5, GXYLT1, NOP58, CDK4, CDH6, CENPV, CHD1, HIRIP3, CYRIB, PTBP1, E2F1, GINS3, TYMS, SLC15A3, GLO1, TDG, TFAM, DPPA4, SLC16A1, DCTPP1, SCML1, TMEM237, NAA15, ELAVL1, POLE, FKBP3, RPP30, MAD2L2, CLDN11, UHRF1, NCAM1, CEP57, CDC6, TPM4, ATAD2, MAZ, XRCC5, RNPS1, MLLT11, IGF2BP1, RHEB, CDK2, RPS19, CDC5L, POLE4, PRLR, RFC4, DUT, RPL39L, EIF4A3, DIAPH3, LTBP1, SHMT1, ZNF292, TK1, CSTF3, XRCC2, HNRNPU, TMSB15A, USP1, HEPN1, RPL27, TUBB, MCM7, SNRPA1, WDHD1, GGCT, MAP1B, TOMM40, NOC3L, GLIPR2, SAC3D1, TOPBP1, CXCL1, SPECC1, GMPS, KRT19, MSH2, MRE11, GNL3, GMNN, CBX1, SRM, GALNT7, HNRNPF, PLOD2, SQLE, MND1, HNRNPA3, SUPT16H, HES4, PBK, RPS21, MCM4, COL2A1, RBBP8, NT5DC2, YWHAH, MACROH2A2, PDCD5, JPT2, DDB2, NME1, RAD51C, RBBP4, CNTLN, LRP3, RCC2, RRM2, SLF1, SORL1, FBN2, DONSON, BRI3BP, CDCA4, TCERG1, LAMP5, ROCK2, QSER1, TNFAIP8, MYO19, NAP1L4, CCDC14, SMS, NREP, CTSC, NSMCE4A, RPA1, UNG, TRA2B, MAGOHB, FBLN1, BUB3, RRM1, NXT1, HADH, RHOBTB3, AFAP1L2, FANCG, RANBP1, NT5C3A, GINS2, RPL38, LYAR, GAPDH, HNRNPM, C1orf21, DDX46, CLNS1A, DDX21, GINS4, APEX1, SIX1, CDK6, CYB5B, NCAPG2, ARHGAP10, RCN2, SCG5, PUM3, ACYP1, H2AZ1, MRTO4, C1QL1, MNS1, SMC2, TRIM37, SCARA3, SLC38A1, SNRPB, LHX1, UMPS, CCDC88A, HMGB1, CBX5, MGST1, CKAP4, EPB41, PHF6, PSAT1, CCT5, OBI1, LMNB2, ACTL6A, CCND1, MIF, DAB1, NSD2, PRKDC, FAM111B, CDCA5, ASF1B, CTPS1, TIPIN, LDHB, TPM3, TCF19, C1QBP, BEX1, ARID1B, FUS, SLBP, BRD7, PPP1R14B, DTL, ASRGL1, LRR1, ISYNA1, CENPS, KRT18, HNRNPR, SRSF3, COL5A2, PAX8, HOMER2, ORC6, SUV39H2, GGH, EMP2, SRSF2, JAG1, ACAT2, TUBA1B, PABPC1, NPM1, LSM8, PMAIP1, PAQR4, MIS18BP1, RCC1, HMGB3, EXOSC8, ZNF519, DHX9, ZNF738, YEATS4, CDCA7L, CARHSP1, CALU, CPAP, GPC1, HILPDA, WEE1, PKMYT1, CENPK, RPL21, LMCD1, MELK, MASTL, DNMT1, SYNE2, BLM, BAZ1A, PSMG1, ZBTB35, EZH2, UBE2T, RPS29, RCN1, PA2G4, DPYSL2, TFDP1, TONSL, PDIA4, NUDT21, HACD3, AKAP12, CDC7, PHF13, IDH2, HELLS, GALNT1, KPNB1, HNRNPA1, IGFBP4, PCNA, RFC5, LBR, BRIX1, PPA1, CDCA7, ESCO2, DAAM1, UBE2I, WNT2B, BAZ1B, PLEKHO1, CDC45, HMGA2, RBM25, PPM1G, POLD3, KLHL23, DKC1, PABPC4, IPO5, MEST, CLSPN, NOP56, LSM4, TRIM24, COXFA4L2, GJC1, CBX3, RPL14, MCM6, RPSA, TOMM5, MCM5, FSCN1, SSRP1, EIF1AX, ILF2, SNRPG, RMI2, DNA2, UCK1, CENPH, DHFR, XPO5, POLD2, HES1, LDHA, ENO1, SMC4, SMC1A, IFI16, G3BP1, FANCD2, PPP1R14C, AMD1, NAP1L1, PPAT, MTAP, COPRS, ANP32E, MZT1, ILF3, RNF168, CMSS1, ERH, ASNSD1, RPA3, NAV2, SRSF10, CRABP2, H4C3, EIF3A, CMC2, HMGA1, PGK1, LIMD2, CCN1, CSRP2, HES6, CD276, PSIP1, FDPS, LIG1, FXYD6, MT-CO1, SGO1, CENPN, PPIF, NUP62, SNRNP25, EMID1, TIMELESS, TMA16, SNRPF, ARF5, RAN, RIF1, PGAM1, SET, PPIG, PRSS23, FAM111A, MCM10, ANP32B, ZWINT, UACA, DSN1, PRIM1, IFNGR2, LYPD1, CALCA, FADS1, SFRP1, YWHAQ, ESAM, NRGN, MACROH2A1, IFT25, KHSRP, CRTAC1, IPO9, RDX, CCDC15, FBLN2, CENPQ, SAE1, TMSB10, CEP78, GAS7, COL13A1, SRSF9, POLE2, MCMBP, UBE2N, HAUS8, PBRM1, TEDC2, NUCKS1, RBP1, RPL35, HAUS6, NRM, POLR3K, HEY1, HMGB2, TMEM178A, MARCKS, COMMD4, HMGN1, ENAH, HNRNPD, EIF4A1, HPF1, MARCKSL1, SUZ12, HAT1, RPL23A, BARD1, RAD51AP1, CCT6A, RNASEH2B, EIF4EBP1, STMN1, HDAC2, RPS12, SLC2A1, NAE1, TCF3, SMARCA5, ITGA8, TLE4, PRTFDC1, RECQL, SASS6, H2AZ2, UCHL3, LRRCC1, SMC6, MT-ND1, HNRNPAB, KNTC1, LIFR, ICMT, IPO7, EXOSC9, MGME1, SLFN13, C21orf58, CCT2, SRSF1, HNRNPA2B1, OGFRL1, DUSP5, DNAJC9, CHAF1B, ATAD5, IL17RD, GOLM1, CKS2, AEBP1, CCDC152, TEX30, PARP1, CNN3, PRELID1, DTYMK, ATP1B3, OLFM3, MCM3, PDGFD, AKR1B1, PLAUR, SDC1, IMPDH2, POC1A, PPIL1, LPIN2, FBL, EEF1E1, RPL37, E2F3, LSM3, FAM133B, ZGRF1, RPL4, ANKRD9, SOX11, CAV1, DDX11, PGP, TOP1, TPM1, RPL37A, CCDC34, EIF5B, MTHFD1, HMGXB4, CD320, SMC3, FASN, JPT1, TMEM98, PAICS, POLE3, H2AX, GUCY1B1, FABP5, KHDRBS1, BTG3, TTF2, SYNCRIP, VRK1, RBMX, DHRS2, SEPHS1, BRD3, BZW1, SLC25A29, TMEM97, SVIL, TTYH1, MAD2L1, NCAPH2, SLC20A1, SNRPD1, CENPU, CDC25A, HLTF, TPI1, ARID1A, KRT8, XRN2, DCK, KNOP1, AGPAT5, RRP15, RFC1, NUDT1, CCNE2, PXMP2, PHF14, FBXO5, MMS22L, SRP9, FEN1, DDX18, FANCA, LYPLA1, CTDSPL2, PHGDH, RPS6, LMNB1, SNRPE, SFRP2, RPS17, LSM5, NOTCH2, POP7, SRRM1, TMEM123, SRPK1, PTTG1, CDK2AP1, WRN, IDI1, ZNF730, MRPL11, TMX1, AFDN, ALYREF, CDK1, CENPF, DSCC1, BRCA2, CADM1, DEK, SNRNP40, CHAF1A, CHEK1, HNRNPH3, WDR86, BRCA1, CSE1L, HAUS1, FAM161A, SRSF7, SMARCC1, MDK, NRP1, USP37, EFNA5, CKS1B, TMEM106C, PSMC3IP, PDS5A, UBA2, NUSAP1, GCSH, MCM2, BRIP1, MEX3A, RIPPLY1, HDGFL3, PCLAF, MIS18A, TWSG1, KPNA2, DAXX, SLIRP, SIVA1, RMI1, RANBP17, N4BP2, CEBPZ, NANS, MT-ND3

Column: 41536_2022_237_MOESM12_ESM.xlsx-Proliferation_G2M-M-gene
Caption: top marker genes for each cluster (Fig. 2a, b, Supplementary Fig. 2b–d, Supplementary Data **5**)  Supplementary data 5
Genes (742): SNRPA, ESCO2, DPPA4, CSE1L, CNN3, CEP57L1, NR2F1, H2AC20, PBX3, TRIP13, LSM5, CD320, PFN1, BRCA2, SNRPD1, COL13A1, NUP62, SMTN, MCM5, KNOP1, CCN1, RANGAP1, LSM8, KMT5A, EEF1AKMT2, ASRGL1, SRSF2, HES6, LSM4, IDH2, HAUS8, SPDL1, FBLN2, HNRNPD, SNRPG, PHGDH, PARPBP, CEP128, UBE2S, NUCKS1, E2F3, CENPF, HAT1, BOD1, TEX30, NCAPG, RMI2, CEP192, CCNA2, FANCD2, YBX1, BEX1, ZCCHC17, OIP5, SIX1, SPRY1, CALU, HES4, LYPD1, LIG1, NUDT15, FANCA, ELAVL1, RHNO1, NDC1, PRPSAP1, HMGA1, JAG1, PPIL1, KIF22, DCP2, CRABP2, GAS2L3, AURKB, CKS1B, RUVBL2, EMP2, LHX1, JPT2, BCL11A, HNRNPU, UBE2N, SET, CD276, CKAP5, TAF15, SACK1D, SLC16A1, SF3A3, PPP1CC, DAZAP1, HELLS, CKAP4, CTSC, C12orf75, UHRF1, PRR11, SLFN13, AGPAT5, NDE1, EMID1, NAP1L1, MLLT11, ANLN, HMGB1, HEPN1, LAMP5, APOLD1, SFRP2, ENAH, ZNF43, RABL6, PDK1, TPM2, TTK, RCC1, EPB41, PPP2R5E, CALCA, PDS5A, GEN1, NSMCE4A, SYNE2, PHTF2, WEE1, UBA2, IER2, QSER1, CEP78, TPGS2, DAAM1, MAD2L2, HPRT1, SRP9, CDKN2C, SMCHD1, CCND1, FABP5, SMC4, TPM1, KIF18B, IFI16, SOX11, ALYREF, CKAP2, CEP152, DSN1, DDX11, TRA2B, HMGA2, E2F8, HMGB2, CENPE, PPIG, DDX39A, ZNF93, SNRPF, PKMYT1, U2SURP, ZFP36L1, EIF1AX, FBLN1, MYEF2, SERBP1, MND1, COL9A1, HDAC2, NCAPH2, FAM107B, ANP32E, NRARP, SLC2A4RG, HDGFL3, MT-CO1, TUBB6, XRCC6, CDC27, NUP50, THY1, AURKA, NCAM1, CIP2A, SPC24, MAGOHB, POLQ, EIF4A3, SRSF1, UBE2I, FIRRM, XRCC2, CDC20, NUCLEOLIN, CHAF1A, PBRM1, DEPDC1, BANF1, NEK2, FANCI, TBCD, POLE, CEP295, RANBP1, MT-ND2, NME1, CDCA7L, NASP, PLEKHO1, KATNBL1, LSM3, HMGB3, BIRC5, KNSTRN, GLO1, H2AZ1, CDC6, PEG10, MELK, CENPO, CCDC88A, BTG3, FOXM1, TPX2, TUBA1C, GINS4, EWSR1, COMMD4, CYCS, NAE1, RPA1, C18orf54, CCNG2, PTBP1, TMEM237, EGR1, HJURP, MGME1, ATAD2, RPL4, SKP2, JPT1, TOPBP1, IGFBP4, TDG, MGST1, KIF23, POLD3, CDC25C, KIF2C, KNL1, RMI1, EXOSC8, PPIA, CCDC34, SVIP, SUZ12, VCAN, KIF20B, KHSRP, TMPO, FDPS, MEST, SPAG5, RAD54L, CDC45, H4C3, CEP55, KIF18A, MZT2B, PRIM2, HEY1, NRM, GGH, TERF1, DTYMK, VRK1, IQGAP3, MT-ND1, DLGAP5, CEP135, PXMP2, PA2G4, NUDT1, MAZ, GNB1, STMN1, H2BC9, RIF1, TUBA1B, NSD2, RFC5, C21orf58, EME1, TCF4, PNRC2, DBF4B, AFDN, MT-ND3, DTL, PRTFDC1, HNRNPF, RNPS1, CXCR4, PAX2, HACD3, RRM1, TEAD1, RBMX, SASS6, FBL, PPIH, CDC5L, HMGN1, HMGXB4, HNRNPH3, CBX1, IGF2BP1, EEF1B2, PSIP1, NETO2, HP1BP3, ACTN1, CPAP, TFAM, BRCA1, SNRPB, UPF3B, G3BP1, SFPQ, TMEM97, HNRNPDL, SRSF9, MACROH2A2, DNAJC9, SSRP1, DHFR, BRIP1, LRR1, CDK1, DDX46, PARP1, TPR, PSMD14, PHF19, RCN2, ILF2, SKA3, PCNA, PTMA, ATAD5, PBX1, SHMT1, LBR, EZH2, IPO9, RNASEH2B, CNTRL, CTSV, SCLT1, TUBB, MASTL, SMS, CCNB1, ZWINT, PIF1, CNTLN, SUN2, RBM8A, CENPN, SRRM1, BRD7, SHCBP1, TICRR, PIMREG, RACGAP1, RPS21, E2F7, DUT, SNRPD3, TROAP, CHCHD3, BAZ1B, H1-3, ARHGEF39, HNRNPA2B1, SAPCD2, HNRNPAB, G2E3, H3C8, NMU, CDK4, CCAR1, MYBL2, ITGB3BP, KNTC1, CCDC18, PGP, CRABP1, PTGES3, NCAPD2, KIF11, UBALD2, EPB41L2, SKA1, EIF5B, SKA2, SMC2, CENPV, HNRNPA3, ARID1A, PRKDC, CHEK2, RFC4, TMEM106C, IFT25, RPL35, SHMT2, CSRP2, PHF6, EIF4EBP1, NUDT21, HIRIP3, MCM7, KIF4A, MCM10, WDR54, SIVA1, CDCA4, ODC1, NCAPD3, YWHAH, MKI67, KIF14, XPO1, PCBP2, LMNB1, TEDC2, TEDC1, MARCKSL1, GLIPR2, MMS22L, CDKN3, MCM4, FBLN7, HMMR, MAD2L1, MIS18A, FKBP3, PCLAF, CCDC167, KPNA2, CRTAC1, NRGN, CENPW, PSAT1, POC1A, PDS5B, CDCA8, SRSF10, ASF1B, DEK, CTCF, C9orf40, LMNB2, SMARCA4, UBE2C, ECT2, BORA, RAD51AP1, MZT1, HMGN2, FAM133B, CAV1, SMC3, MPHOSPH9, CCDC150, PLK4, HNRNPM, SNRNP40, ITGAE, ARHGAP11A, SUMO2, KPNB1, KIF15, VPS29, NUP107, TIMELESS, SEPHS1, ATP1B3, CENPM, GJC1, TTYH1, EMC9, KIF20A, RPL23A, POLR2B, MIS18BP1, RCC2, CMSS1, USP1, ILF3, TOP1, H2AX, UBE2T, GMNN, CDK5RAP2, ANP32B, DDX21, MACROH2A1, SRPK1, BCL2L12, FBXO5, TPM4, SGO2, FEN1, MNS1, CENPA, CLIC4, CENPL, SPATS2, CEP70, DESI2, PLK1, SPC25, TRIM59, ACAT2, FAM111B, MAP1B, TPM3, HADH, ODF2, NOTCH3, SINHCAF, DBF4, CDC25B, RNF26, ACTB, ASPM, PTTG1, GGCT, BLM, ACYP1, PPP1R14B, ZNF519, H1-4, BUB1, TCERG1, BRD8, RFC3, MAP4K4, HES1, POLD2, HDGF, MXD3, SNRNP25, KLHL23, CTDSPL2, CLSPN, MRPL51, ZWILCH, NCAPH, ANAPC11, FBN2, NONO, RBM25, CALM3, ANAPC15, CBX3, WDHD1, SYNCRIP, CHEK1, SGO1, TFDP1, PRIM1, PBK, DCAF7, CDK19, BUB3, LIFR, PRC1, SQLE, RAD21, HSPD1, BOLA3, CEP57, STIL, H2AC11, MTHFD2, SUV39H2, IKBIP, H3C2, CIT, NEIL3, DSCC1, GTF2A2, ROCK2, CDCA3, TCOF1, IL17RD, NUSAP1, RDX, CENPH, TCF3, HLTF, CALM2, HNRNPR, TYMS, CCDC14, H2AZ2, ACTL6A, SRSF7, FUS, TK1, RBBP4, SRSF3, GINS2, TOP2A, RPA3, SLBP, PSRC1, BUB1B, KIF5B, CDT1, ANP32A, RPL39L, NDC80, XRCC5, DEPDC1B, NET1, CTPS1, RRM2, MDC1, SORL1, HAUS6, PKM, ZNF714, SUPT16H, MYH10, TUBB4B, KIAA0586, CCT5, PAICS, CDCA5, ID1, CENPK, ISYNA1, LRRCC1, CCNF, PPM1G, PTN, SAE1, WDR76, GPSM2, MDK, KHDRBS1, WDR86, RHEB, FXYD6, UACA, BARD1, SLC38A1, YWHAQ, CDH2, UCP2, ENO1, CKS2, ARL4C, TACC3, NT5DC2, PSMC3IP, SLIRP, MSH2, FAM111A, MEX3A, NCAPG2, RGS12, REEP4, TMSB15A, TMSB10, RFC2, PRSS23, CBX5, LAMA4, MRPL11, CDCA2, HMGN5, HMGCS1, PSMC3, H1-10, TTF2, SAC3D1, ERH, SNRPE, HAUS1, ARL6IP1, ALDH7A1, ZNF292, CCNB2, DNA2, HNRNPH1, KIF2A, RPS17, CMC2, POLE3, DPYSL2, NUF2, DNMT1, ZNF738, H1-5, MARCKS, H1-1, CENPU, CELF2, SCARA3, ORC6, DCLRE1C, LDHA, FANCG, MCM3, TBC1D31, RTKN2, COL2A1, SMC1A, RAN, SFRP1, PPIF, CKAP2L, CCDC15, FADS1, PHIP, SAP30, CDKN2D, CDC7, MT-CO3, HNRNPA1, BASP1, DIAPH3, ELP5, PAX8, AKR1B1, RHOBTB3, KIFC1, GTSE1

Column: 41536_2022_237_MOESM12_ESM.xlsx-Nephron_progenitor_cells-gene
Caption: top marker genes for each cluster (Fig. 2a, b, Supplementary Fig. 2b–d, Supplementary Data **5**)  Supplementary data 5
Genes (376): EIF3A, HOXC10, NRP1, HNRNPR, RPL31, OLFM3, SPRY1, CD200, PDGFC, CCDC88C, LYPD1, WDR86, SLC15A3, RPL23, IGDCC3, CRMP1, RCN2, WFDC2, RPL27, HDAC2, RPS6, RPL37A, OGFRL1, MARCKSL1, DPPA4, EDNRA, ILF2, CAV1, ILF3, RBP1, RPS27, CSRP2, CDK4, COL9A1, HMGB3, GPC3, THAP12, CCL2, RPS2, RND3, FXYD6, LIFR, ADAMTS1, TMSB15A, RPS3, RGS5, MARVELD1, RPL28, CD99, RPS10, KIF26B, JARID2, CITED1, SLIRP, DLK1, RPL22, DERL1, MAP2, IRX6, NUCLEOLIN, CTSB, SET, PLEKHO1, PBX1, ID1, RPS12, RAMP2, COL1A1, PABPC1, PARP1, TLE5, HNRNPK, MEX3A, RPL6, MEST, RPL7, DAPL1, WSB1, BZW1, TIAM1, SOX11, C1QTNF7, RPL36A, TCIM, JAG1, SNAI2, HMGN1, DSP, IER3, HMGB1, ADCY2, HNRNPD, RPL13A, ID3, RPS15A, RPL36, NPM1, RNMT, ESAM, GXYLT2, IMPDH2, MMP11, CCNI, SMARCA4, DAAM1, FOXP1, TPM2, TUBA1A, CRABP2, RPS27A, SNRPD2, RPLP0, IFI16, BCL11A, SHISA2, DDX5, TPM1, FBLN2, SFPQ, PIK3R1, MED28, IGFBP2, STMN1, SLIT2, GAS7, TBL1XR1, MAZ, IGFBP4, ATRX, SMARCC1, RPL18A, RPL30, TTC3, PEG10, NONO, ANP32E, TOP1, TKT, RPLP1, MEIS2, RPS23, TIA1, HOXB9, RPS28, MSI2, SCG5, IGFBP5, RPL14, CENPF, EIF4G2, SYT1, ZNF738, CXCL1, HEY1, IER2, APEX1, H2AZ1, LHX1, NT5DC2, SUPT16H, NAP1L1, AKAP12, CDH11, GADD45B, PHF14, ELF3, ROBO1, LAMP5, TCEAL7, SLC8A1, TSC22D1, PLXNA2, TCF4, SPOCK3, ENAH, ATP2B1, EMID1, RPL26, HNRNPA1, HOXC9, NR2F2, RPL4, ZFP36L1, SMAD9, MACROH2A2, RPL38, HMGA1, PLAT, ITPR1, XRN2, PAX2, TMSB10, ARF5, SSR2, SLC25A29, CXCL12, BZW2, RPL15, PRKDC, KAT6B, CDH2, CLDN11, RPS13, ANP32B, RPS17, BTG1, KRT19, SFRP2, COL2A1, MAOA, KHDRBS1, LTBP1, LIMD2, FBN2, BOD1, HNRNPA3, CCN1, MARCKS, LINGO1, G3BP1, RPL34, RPS19, GALNT7, TRIM37, RSL1D1, SLC38A1, ANK3, ACTN1, SNRPF, RPS21, TEAD2, EYA1, RPS18, MDFI, CCNB2, RPL19, FBLN1, YPEL2, IGFBP3, ZNF618, UNCX, JUNB, RPS24, JPT1, EIF3F, RBM25, RPL39, EWSR1, BMPER, FRMD4A, CAMK2N1, RPL7A, NFKBIA, HOMER2, CCDC88A, CCNG2, PLK2, CPE, HNRNPM, RPL5, RPS29, LAMA4, COL9A2, FZD7, MEIS3, SFRP1, ITGA8, HMGA2, TCF3, COL26A1, HOXA10, HOMER3, CCDC3, IRX5, HLA-DQB1, PLPPR3, GTF2I, RPL11, CXXC4, FJX1, GLIPR2, RPS9, PLVAP, TLE1, NREP, NOTCH3, RPL35, SMS, HLA-DMA, MACROH2A1, EPHB1, RIPPLY1, S100A10, MLLT11, MAP4K4, CD276, SYNCRIP, EVL, TRABD2B, ARHGAP10, CNN3, PTMA, RPL13, RPL24, RPS20, HLA-DMB, TTYH1, RPL17, APP, PAX8, SOX4, RPL32, RPS11, HNRNPH3, RPL23A, DCLK1, HOXD9, MEIS1, MT-ND1, RPSA, SH3BP4, NFIA, MXRA5, LPIN2, FOS, SINHCAF, RPS3A, RPL21, BTF3, PELI1, SPATS2, TAGLN, CTTNBP2, RPLP2, ID2, CALCA, RPS14, DHRS2, BMERB1, TLE4, HNRNPA2B1, HELLS, RPL35A, SIX1, CKAP4, CCND1, PLPP3, BASP1, SRSF3, HES1, EGR1, DDIT4, RPL3, RPL37, LBH, COL3A1, HNRNPC, RBMX, ABLIM1, HOXB6, RPL27A, CBX1, RPS25, BEX1, PHLDA1, PRSS23, RIMS2, SNRPE, PPP1R14B, SVIL, CTSC, NCAM1, RPS5, DNM1, MDK, PTP4A1

Column: 41536_2022_237_MOESM12_ESM.xlsx-Podocyte-committed_progenitors-gene
Caption: top marker genes for each cluster (Fig. 2a, b, Supplementary Fig. 2b–d, Supplementary Data **5**)  Supplementary data 5
Genes (207): VAMP5, IL18, PHLDA1, NRGN, CXCL14, IER5, CDK6, GXYLT2, RGS10, NRP1, CCND1, AKAP12, IGFBP4, TTYH2, RAD23B, ITGA8, KREMEN2, DHRS2, SPARC, NAV2, LBH, IFITM2, GGCX, ITGA1, GALNT1, CLDN11, EGR1, CXCR4, IL1R1, COL13A1, TRIM8, UXS1, GNAI1, RAP2A, PRKAR2A, ARHGAP29, E2F3, ADAMTS1, RBBP4, UACA, SESN3, CDH7, LPIN2, NOTCH2, SLC16A11, DCN, FREM1, HNRNPA1, SNCA, PAX8, PPP1R15A, CCDC80, OLFM3, IGF1R, HSPA1B, QPRT, CALY, BASP1, OSBPL1A, COLEC12, CMBL, ALDH9A1, NCS1, ISYNA1, GALNT2, BCAT1, TSC22D1, IL10RA, MYH9, FOXP1, ATF7IP2, SOX11, SAE1, KAZN, IFITM3, MGST3, GLIPR2, SERINC5, JUN, SMARCC1, FAH, FAM20C, GRIN2A, LMO4, COL6A3, IL17RD, PHF14, PLOD2, PLAT, GULP1, LTBP1, CASP9, DDX3Y, CDH2, TESC, JAG1, CFH, CNTN4, C1QTNF7, COL18A1, TTC3, LHX1, COL1A2, HES4, NID1, MARCKSL1, B4GALNT4, NFAT5, PDGFD, EPB41L5, RHOBTB3, PTPRD, CYB5B, MSX2, IFITM1, ZNF703, GATM, SH3KBP1, MSI2, WDR86, ZFP36L1, KRT8, TCF4, WNT2B, FBXO17, USP6NL, FRY, GUCY1B1, ITIH5, PCP4, CCDC73, GOLM1, FSCN1, AFAP1L2, GRN, DPPA4, SLAIN2, IFI16, FXYD6, P4HA2, ECHS1, FOS, COL4A1, VPS53, FRAS1, FBXO21, AKAP13, KIRREL1, TMEM150C, DAPL1, TRIM24, SLC2A1, ATP13A3, SEC14L1, PRKDC, AFDN, PLAU, LMO2, PDE3A, PDE6B, NOTCH3, ZFP36L2, NRP2, DERL1, CDH6, PLEKHG1, COL1A1, SULF1, NKAIN4, STON2, FBLN2, VAMP8, ABCC9, VPS8, NUP50, EMILIN2, IGFBP7, SLIT3, NKD1, CXADR, MEF2C, SLBP, LYPD1, NR2F1, SERPIND1, LRRTM1, ZNF770, KIAA1217, SFXN2, FYN, SCARB2, TTYH1, BTG3, DSC2, DLC1, BMP7, GNPDA1, UNC5C, C1QL4, SLC16A1, HMGCS1, CKAP4, BICD1, HEY1, STX7, CA8, C1QL1

Column: 41536_2022_237_MOESM12_ESM.xlsx-Immature_podocytes-gene
Caption: top marker genes for each cluster (Fig. 2a, b, Supplementary Fig. 2b–d, Supplementary Data **5**)  Supplementary data 5
Genes (257): TRMT44, TRIM37, CTSD, FRMD3, C5orf15, SOST, IL13RA1, JAG1, SESN3, FYN, ADGRF5, IL1R1, ARHGAP29, EPB41L5, NRP1, FRAS1, CCN2, HS3ST3B1, WNT2B, EMID1, PLOD2, COA8, STEAP2, ARHGEF12, LIMS1, UNC5C, XPO5, GPX3, SRSF9, LAMC1, KANK1, RCN1, SERINC5, EMILIN2, LURAP1L, CREG1, GAS1, PPIB, DNAJC15, OLFML2A, KLRB1, ATP1A1, EFNA5, S100A4, CAVIN2, SORL1, SLC35F5, CCDC80, KRT19, S100A13, PDLIM5, PTPRD, C1QL1, SLC25A26, HLA-A, FREM1, LYPD1, LAMA5, PDGFD, F2R, FOXP1, FREM2, IGFBP2, MID1IP1, PLAC1, RBFOX1, SYNPO, GSN, MGST1, BCAM, CD59, TFF3, PAK2, TCF7L2, RAD23B, TMEM266, NPHS1, CHI3L1, CAV2, LRRC4C, IL17RD, E2F3, PRSS23, FBXO21, RAB6B, GALNT2, RFLNB, KCNIP1, VAMP8, ZBTB7C, SFXN2, EFNB2, CFL2, LEPROT, MAFB, CALU, PCDH9, FOXC2, SGMS1, PARD6G, PLXND1, CNDP2, CGNL1, UBL3, GULP1, ADD3, NOTCH3, SGK1, VPS37D, GAS6, NES, RAB11FIP1, ADAMTS1, HSP90B1, LEFTY1, CTTNBP2, NTM, BST2, IL18, ITGA6, CLDN5, AKAP12, MYDGF, TGFBR2, UROS, ARMCX3, XBP1, CXCL12, NRP2, PRRX2, ITIH5, SELENOP, SNX6, NOTCH2, CPAMD8, PTN, C1orf21, HEPN1, EPHX1, SBSPON, COL5A2, DSC1, CTSB, GOLM1, CDK6, WDR86, CTSL, MVB12A, LMNA, TESC, FRY, CAV1, FBLN2, STON2, NKAIN4, YWHAZ, CDH3, EIF3M, GUCY1B1, DLG2, TSEN15, VAMP5, KLHL22, NID1, ANXA1, ZFP36L2, SLBP, KIRREL2, DSC2, CNTN4, DSG2, GPC6, LAMB1, EFEMP1, FNBP1, ROBO2, DAPL1, SELENOM, SEC61B, ATP2C1, WASF3, PODXL, CREB3L2, PAPPA, CPNE5, BMP7, FRMD4B, CADM1, TSPAN3, SPAG17, GCSH, TNNT2, SCG5, SEC61G, KIRREL1, IGSF1, ADI1, CELF2, OLFM3, CHST2, PXDN, IFI16, CNN3, SULF1, TMEM132A, TPM1, CELSR2, COLGALT2, ARHGAP28, HEPACAM, ARHGAP5, TSPAN8, TRAM2, DPPA4, LRRC41, MCC, EPS8L1, PDE6B, ISYNA1, TSPAN5, HES4, LHX1, SLC16A1, ZNF521, ZNF770, TMEM178A, KAZN, DHRS2, PAX8, EPSTI1, NID2, RGS10, PTPRO, WT1, PLEKHA5, LMO2, SPARC, SQOR, ZNF706, MAOA, MAGED1, BACH1, NUCB2, AFAP1L2, DUSP1, PLPP3, LOXL1, HEY1, MAPK10, SPATS2L, IER5, FSCN1, CST5, COL13A1, SPINT2, MAGEH1, CLDN1

Column: 41536_2022_237_MOESM12_ESM.xlsx-Early_podocytes_1-gene
Caption: top marker genes for each cluster (Fig. 2a, b, Supplementary Fig. 2b–d, Supplementary Data **5**)  Supplementary data 5
Genes (288): IL1R1, ATP2C1, FYN, GPSM1, CTTNBP2, PLTP, CFH, PSMD6, ACTN4, NDRG2, DDR1, MRGPRF, TRIB2, PDLIM2, LITAF, SYTL1, SELENOP, TSPAN3, TSC22D3, NDUFAF3, MMP23B, DDX17, MGAT5, LEPROT, CCN2, KLK6, MXRA8, F2R, LRRC4C, NDN, PRDX6, ATOX1, AIF1, GPC6, GINM1, H2AC6, KCNH2, FCGRT, GAS6, ARHGEF12, PAPPA, IL13RA1, ITM2B, SSBP2, CBLB, ARMCX3, LAMB2, TSPAN8, NEBL, GABARAPL2, PLCE1, PTH1R, NPNT, CAMK2A, NCOR2, CDIPT, PABPN1, BST2, FKBP2, PLD3, VASN, ATP1A1, ST3GAL6, CLIC5, NPHS1, PALS1, NCSTN, ANXA1, KIRREL1, CNTFR, GPX3, SH3RF1, REEP5, NHERF2, RIPOR1, H1-2, TMEM179B, TUBB2A, GADD45A, COX14, KLRB1, SOST, ADD3, SYNPO, WT1, IQGAP2, CPEB4, PCMTD2, CIRBP, MAP1LC3A, SEMA3B, TNS2, VWA1, CAVIN2, TXNIP, EFNB1, PTPRQ, TGFBR3, NES, CAST, PARD6G, BEX3, IARS1, ALCAM, PTPRD, PLPP3, TCEAL2, CGNL1, ITIH5, GOLIM4, NECTIN2, MCC, IMPDH1, SELENOM, TBXAS1, MYL9, EVA1B, FERMT2, SKP1, OLFML2A, PDLIM5, RPL22L1, SLC39A10, SLC48A1, MYH9, NME3, MVB12A, GSN, CLDN5, ADI1, MAFB, GAS1, RFLNB, CA11, TMBIM4, LAMC1, RBPMS, TSPAN4, COMT, HMGN3, HIPK2, NRIP2, CLTB, BEX4, MAGED2, THSD7A, IFNAR1, STT3B, EHD4, DOC2B, PTN, ITGB1, P3H2, TESC, CCDC80, ZBTB7C, NAGLU, GALNT2, EMP3, CPXM1, SH3BP5, SDC2, UNC119, CALCOCO1, PDLIM7, LY6E, MYLK, NTRK2, CRB2, NPW, TRAM2, SERINC5, PTPRO, TJP1, BACE1, BEX2, WASHC1, FOXC2, ZFP36L2, GPD1, IL11RA, CD59, SQOR, ROBO2, TPGS1, SUCO, SPOCK2, EFEMP1, MYL12B, CDC42EP3, GSTA4, EID1, SPARC, TPPP3, BGN, BCAM, TIMP1, FOXD2, WASF2, TYRO3, PLAC1, VAMP2, NPHS2, RBMS1, YPEL3, SRGAP1, FRMD1, EPHX1, RASSF8, RRAS, MAGI2, CALM2, HTRA1, TGFBR2, HLA-A, CTSL, TCF21, STON2, RIC3, SMCO4, OCIAD1, TMEM106B, PARD3B, ATP6V0B, PLA2R1, TMCC3, TMEM266, CD46, FOXC1, DSC2, DLG2, S100A4, AQP3, CDC14A, RETREG1, TCEAL3, MTRES1, S100A6, CTSD, ARHGAP28, NPR1, TSPAN5, PLXNB2, TCF7L2, C1orf21, DUSP23, ARHGEF3, NLRP1, FOXD1, TMSB4X, RNASEH2C, OLFM3, LTBP4, B3GAT3, AIF1L, SERF2, CA10, PDE4DIP, TMEM59, MAPK3, RGS3, EIF3M, PODXL, LMNA, SBSPON, TNNI1, ITGA3, SERINC3, CD151, DACH1, H2AC25, ST6GALNAC3, DDRGK1, ANXA2, FIGN, LAMA5, EFEMP2, ATP6V1G1, VAMP8, SPINT2, LRP10, COA8, S100A11, CDC42EP1, CD81, TNNT2, EFNB2, CMTM3

Column: 41536_2022_237_MOESM12_ESM.xlsx-Early_podocytes_2-gene
Caption: top marker genes for each cluster (Fig. 2a, b, Supplementary Fig. 2b–d, Supplementary Data **5**)  Supplementary data 5
Genes (370): HTRA1, GPX3, TJP1, TBXAS1, OLFML2A, NHERF1, SESN3, NECAB1, FJX1, APP, GPC3, AEBP1, ARHGEF16, WASL, ARHGAP23, ALCAM, GOLM1, RBMS1, KLK6, ST6GALNAC3, SPSB1, MLXIP, NHERF2, ARHGAP28, BST2, AXL, CSNK1A1, FOS, DSTN, FABP5, PLTP, MRC2, PALLD, AGRN, OSBPL9, CCSER2, CBX6, STON1, TESC, NOTCH2, MBTPS1, FSTL1, RFC1, FOXP4, RAPGEF3, PTH1R, NPR1, FOXC1, PLD3, IL6ST, CXXC5, MXRA8, CERCAM, FBXO21, RAB31, RTL10, SQOR, CRB2, LRRC8A, HSPH1, PMP22, BPNT2, ATP8A1, DDR1, TANC2, CPXM1, PARD6G, TSPAN8, CFH, CCN1, ZFP36L1, CADM1, FRAS1, LOX, NCOR2, RAI14, SRGAP1, NTNG1, FNDC3B, LEFTY1, DOC2B, TGFB1, C1orf21, PDE6B, SLC39A10, ITM2C, PDGFRB, TTC3, SCARF2, FSCN1, LIMK2, RDX, APLP2, TGFBR3, CAVIN3, SPARC, CKAP4, SAMD11, IL11RA, COLGALT2, COL4A5, IQGAP2, FCGRT, PPP1R15A, FERMT2, PAWR, MYLK, LGALS3BP, NRG3, MXRA7, F3, SARAF, ZNF362, CNTN1, SPTAN1, PCDHB2, DAPL1, UACA, GPX8, SCAF11, TPM1, EFEMP2, NDFIP1, NLRP1, N4BP2L2, COL5A2, NEXMIF, REEP3, CALD1, BNIP3L, IMPDH1, IL6R, CMTM3, SPOCK2, ITGB1, VWA1, LRRC4C, SGK1, CAST, DSG2, CTSC, LEFTY2, CDC42EP1, TANC1, DSP, NOS1AP, AQP3, DCN, SUCO, NFKBIA, CD59, FOXD1, RBP1, NTN4, LITAF, FOXD2, MYH9, LAMB2, ATRNL1, ARHGAP5, NUDT3, C1orf198, CLDN1, ITIH5, RBM38, CHD3, ARMH4, AMOTL2, PHC2, MAGI2, DNAJC22, SORT1, DUSP1, PPIC, FNBP1, PTPRD, KCNH2, CDH11, DDX17, GADD45B, SLC27A3, NKAIN2, CALU, CCDC80, PLOD2, MAFB, LOXL1, NOTCH3, LRRN2, IER3, SH3BGRL2, TSPAN2, TNNI1, TMEM150C, FRY, BMP7, VIM, IFNAR1, VASN, PLXND1, ERBIN, EGR1, B3GAT3, RFLNB, SYNE1, ITPRIPL2, DSTYK, DACH1, GSN, NFIA, NPW, LEPROT, CCN2, SERINC5, ISLR, DLC1, CPEB4, RNF19A, SPATS2L, AKAP12, HSP90B1, AIF1L, APLP1, NRP2, PDLIM1, OPTN, COL1A1, ANGPTL4, ZFP36L2, HIPK2, EPHX1, BACH1, MCC, UBL4A, CR1, LMO2, SLC48A1, DNAJC3, DLG2, TNFRSF12A, PLXDC2, ITGA3, NEBL, NDN, CDC50A, MBNL2, CDC42BPA, PDXK, COL3A1, LMNA, SERPINB9, TXNRD2, SDC2, ANXA1, TNNT2, MYL9, JMJD1C, IGFBP2, JDP2, TUBB2A, EVA1B, COL9A1, PDE3A, CDC42EP3, COL1A2, CSRP1, SMAD6, QKI, OGFRL1, ADGRV1, PMEPA1, B2M, USO1, HLA-A, GAREM1, CDK6, ANGPT1, LRP1, CGNL1, TSPAN4, BCAM, FOXP1, LAMC1, FLNA, RRBP1, PEA15, PAPPA, MAP1LC3A, BMPR2, DNAJB1, LGALS8, BGN, F2R, GAS6, SMAD9, DHRS3, C1QL4, NPHS1, TENM4, ID3, COMT, PCMTD2, STX7, PRRC2C, CRIM1, MID1IP1, ST3GAL2, LBH, GOLIM4, NTRK2, MGST1, INF2, PLEKHH2, DNAJB9, CAPN2, PDLIM2, TAGLN, TINAGL1, NPNT, LAMA5, ARHGAP24, UBE2G2, FIGN, CSDC2, EFNB1, FMNL2, DNAJB4, SPINT2, PTPRO, FOXC2, G0S2, CLDN5, ARID5B, DST, TNS2, GALNT2, GPC6, GULP1, KAZN, VAPA, SKIL, KIRREL1, JUNB, KTN1, CXXC4, SELENOP, PLXNB2, JUN, DOCK4, KLF10, ITGAV, FOSB, TIMP3, STAT3, COL4A1, NRIP1, MYH10, NFIC, P3H2, ARHGAP29, SGIP1, EFNA5, EID1, ARRDC3, CD151, CLIC5, DEGS1, PDLIM5, DSC2, FLRT2

Column: 41536_2022_237_MOESM12_ESM.xlsx-Late_podocytes-gene
Caption: top marker genes for each cluster (Fig. 2a, b, Supplementary Fig. 2b–d, Supplementary Data **5**)  Supplementary data 5
Genes (515): ANXA2, RETREG1, INF2, LMX1B, NECTIN2, TMEM141, TCF21, RIPOR1, SEMA3G, MME, ATP6AP1, PRXL2A, SELENOP, UBC, SARAF, TST, EIF1AY, PNKD, PRDX5, STAC, CNTFR, CPXM1, SAP18, TUBB4B, UNC5D, SDC2, H2AC25, NFE2L3, PCMT1, TMSB4X, GINM1, FCGRT, FSTL1, AKT2, GYPC, TSPAN5, BBLN, PLS3, DAG1, FIS1, TXNIP, SULT1A1, UBE2M, GLRX2, NPR1, TMOD3, ATP5F1D, CHD7, LAPTM4B, P4HTM, FOXC2, MMP23B, CD63, TEX264, MYL12B, BAG1, ACKR3, TMEM80, EYA4, GPSM1, PAXX, TMEM59, PALS1, SLC48A1, CLPTM1, SLC1A5, STON2, C1orf35, TIMM17B, MVB12A, PSMB6, ITM2B, CGNL1, TSPAN3, IDH3G, GMDS, ELOB, S100A6, MRFAP1, ITGA3, SPOCK2, TNS2, MAL2, YPEL3, NFIC, TAX1BP3, ADI1, TCF7L1, VAMP2, NTHL1, ANXA1, ZDHHC6, SRGAP2C, SERF2, APRT, ELOVL1, WASF2, B4GAT1, MAGED2, DCBLD2, NEBL, PLD3, NDUFS7, ALCAM, PSMD8, RABAC1, ST3GAL6, GOLIM4, CDIPT, MYOZ1, ANAPC16, SYNPO, PLCG2, TRIB2, LRP10, MGAT4B, FOXC1, HMGN3, SH3GLB2, B3GAT3, FZD2, ECHDC2, CD46, ACTR1B, NDUFA13, FBLIM1, TIMP2, RRAS, VSIG8, CDC34, H2AJ, S100A4, DACH1, HOXD1, CKS1B, CRB2, RHBDD2, RASSF8, SIL1, EDF1, MAP1LC3A, HLA-A, CHMP2A, SMIM7, NME3, BGN, BLOC1S1, MRPL40, PODXL, H2AC6, ADAMTS9, NES, VASN, TNNT1, NDUFAF3, XKR4, WASHC1, FGF1, WFIKKN1, NDRG2, FERMT2, RTN4, NPAS3, TMEM266, C11orf87, MYO1E, LRRFIP1, OAZ1, TENM2, MYLK, DSTN, PPP1R7, VAPA, SAMD11, GSTA4, CAST, PSMB1, AQP3, CAMK2A, C1orf122, LY6E, MYL6, DUSP23, EIF3M, FRS2, TMEM132A, KCNH2, ARGLU1, SEMA3B, CLIC5, SBDS, FOXD1, FXYD1, CMYA5, SKP1, DDRGK1, SYTL1, ARHGEF12, VAMP8, TPPP3, EMC7, TJP1, TGFBR3, DYNLRB1, AURKAIP1, LEFTY1, AHNAK, SQSTM1, SRGAP2, HACD2, DACH2, TAGLN2, FKBP2, HINT1, EID1, MT-CYB, TRIM54, GSN, MAPK3, CLDN5, RBMS1, ACTN4, NPHS2, ATOX1, MRGPRF, PARD3B, PSMC5, C11orf71, PTH1R, H1-2, CIRBP, ANKRD65, C11orf58, HOXA7, TPGS1, CTSD, CORO2B, TMEM179B, ATP6V0E1, LIN7B, PARK7, TUBB2A, DRD4, SOST, BEX3, PIN1, EXOSC7, FRMD3, NTRK3, PRDX6, IQCJ, RAB3IL1, GPNMB, NLRP1, CCBE1, TSPAN4, TMED4, REEP5, NLK, TMEM106B, PURA, GPHN, GAS6, BST2, PSMB5, PDLIM2, PCYOX1, DDN, ERI3, NRIP2, CTNNAL1, MYL9, ASS1, CBX6, HINT2, GSTT2B, DPYSL3, NDUFS8, PTPRO, ST6GALNAC3, S100A11, SERINC1, SBSPON, EMP3, POLR3GL, LRFN4, TCEAL2, ARMH4, ROBO2, TNNI1, RAB13, NHERF1, EIF2B3, LTBP4, SNRPN, FAM50A, TMBIM4, PTN, DMAP1, POLA2, IMPDH1, HAGH, ARPC5, PSMD6, IQGAP2, ARID3A, FOXD2, SLC6A6, BAIAP2, BMP2, PRMT6, MFGE8, ZNF580, CASZ1, PTBP3, PLA2R1, THSD7A, EFNB1, MRPS6, RNASEH2C, ATP6V0D1, MORF4L1, CD47, RPTOR, PARD6G, OCIAD1, GABRA2, EBAG9, TGFBR2, ZNF503, ZFTRAF1, TERF2IP, SSR4, CTNNBIP1, VWA1, MGAT5, MXRA8, SSBP2, JAKMIP2, PSMD3, GPAA1, CFAP45, CDC50A, UNC119, NTRK2, TMEM18, NTNG1, SLC9D1, MXD4, TBXAS1, TMED9, ABHD14B, MRC2, NDUFB7, CD164, ST3GAL1, AIF1L, EVA1B, IL13RA1, LITAF, PALLD, TMEM259, NDUFA11, CD2AP, MRPL20, APLP1, PTMS, TMEM50A, NPHS1, IFNAR1, KANK1, MED4, PCMTD2, DLG2, EPHX1, HSPA12A, COX14, FOLR1, CDKN1B, MAFB, NAPA, WIPF3, SPON2, UFD1, CKB, SELENOT, CA10, RPL36AL, NAGLU, IL11RA, RIC3, MYO1C, CD81, UQCR10, ACSL3, SDC4, NDUFS6, PDK2, TRIOBP, SRGAP1, F3, PSMG4, LAMB2, CALM2, PON2, VEGFA, ADO, WNT5A, SEMA3C, PLCE1, HEXIM1, UBB, TSC22D3, CDC42EP2, PTK7, TNFRSF1A, RAB3C, CDC14A, JOSD2, GADD45A, PTPRQ, SYNGR2, RBX1, DYNLT3, TSLIG3A, WDR49, CA11, TNNT2, CLTB, ADGRV1, STUB1, ADAMTS7, STT3B, MRPL55, ARHGAP28, PLTP, ANGPT1, CD151, SCN7A, PABPN1, PDLIM7, EPN1, TSPYL1, PAQR7, VAMP5, CBLB, WT1, MAGI2, TRIM17, HTRA1, COPS6, AIF1, FKBP1A, NPW, AQP7, ARF1, MTRES1, ATP6V0B, NPNT, CMTM3, HRAS, FAT1, NHERF2, NDN, CCS, PHACTR4, TIMP1, NCOR2, PLEC, WASL, RBPMS, TRAM1, ARHGEF3, ENPEP, TRAPPC4, VPS28, NEDD8, FAM89A, SORBS3, LEPROT, SERTAD1, DMAC1, DST, P3H2, TCEAL3, BLVRB, G0S2, CCNDBP1, TULP4, FYN, SH3BP5, CD59, GFRA3, DDA1, DDR1, RNH1, EIF6, CDKN1C, COMMD7, BEX4, COX5B, PDE4DIP, GABARAPL2, DYNLL1, JTB, ZYX, DDX17, TYRO3, FRMD1, PC, ARMCX3, TMEM150C, PHYHIP, VTI1A, SEL1L
